Paper: PMC8296694
Source: Rummagene, which extracts columns of genes from supplementary tables. Genes are given as human symbols even where the study used another organism, and not in the table's order.

Column: 12916_2021_2027_MOESM2_ESM.xlsx-Proteins-Feature
Caption: ancestry, and age, where each trait explained more than 5% of the variance in **2**  Additional file 2. Results of the variance explained by each explanatory variable in each omics feature. This file contains, for each omics layer (one per sheet), the percentage of variance explained by each explanatory variable in each omics feature
Genes (19): CRP CXCL9 IL5 HGF CSF3 IL1B IL10 IL17A IL13 IL15 CCL2 EGF IL2 IL6 TNFSF13B IL4 IL2RA CXCL8 SERPINE1
